Paper: PMC10215738
Gene lists read by software from the paper's tables and supplementary files (Rummagene). Names were converted to human gene symbols, whatever the organism studied; row order is not kept.

Column: bioengineering-10-00528.nxml--Neurological_Injury_Level
Caption: Ten participants (including one female) met the inclusion criteria for this study (**Table 1**)  DemographicsC2C4C7C5C1C3
Genes (5): C4A C5 C2 C7 C3
